Paper: PMC11306518
Source: Rummagene, which extracts columns of genes from supplementary tables. Genes are given as human symbols even where the study used another organism, and not in the table's order.

Column: MOL2-18-1866.nxml-Table_1-Gene_name
Genes (11): DHRS9 FLNC FN1 GSTO1 ISG20 MMP9 MYH16 PLAU SAMD4A SERPINB1 TRAF1

Column: MOL2-18-1866-s001.xlsx-工作表1-Unnamed_2
Genes (48): ABAT ANGPTL4 APOBEC3B COXFA4L3 CRYBG2 CTSV DHRS9 DSC2 DSG3 FCHO2 FLNC FN1 GRHL1 GSTO1 HEPHL1 IL1B IL1RN IL36G INAVA INHBA ISG20 KLK10 KLK6 LAMC2 LRP10 MMP1 MMP9 MYH16 PKP1 PLAU PRSS22 PRSS8 RBL2 RNASE7 S100A9 SAMD4A SCEL SCUBE3 SDR16C5 SERPINB1 SERPINB2 SLPI SPRY2 STC1 TMCC3 TMPRSS11E TRAF1 YAP1

Column: MOL2-18-1866-s002.xlsx-工作表1-Unnamed_3
Genes (719): AARS1 ABCE1 ABI1 ABRAXAS2 ACACA ACLY ACO2 ACTA1 ACTB ACTL6A ACTN1 ACTN4 ACTR10 ACTR1A ACTR2 ACTR3 ADD1 AFDN AFG2A AGL AHCY AHNAK AIFM1 AIMP1 AIMP2 AKR1B1 ALDOA ALDOC ALPG ALPP ANLN ANXA1 ANXA11 ANXA2 ANXA3 ANXA4 ANXA5 ANXA8 AP1G1 AP1M1 AP1M2 AP2A1 AP2A2 AP2B1 AP2M1 APEH APLP2 APOL2 APP ARCN1 ARHGEF7 ARIH1 ARL6IP5 ARPC1A ARPC1B ARPC2 ARPC4 ASCC3 ATP1A1 ATP1B3 ATP2A2 ATP2B1 ATP2B4 ATP5F1A ATP5F1B ATP6V0D1 ATP6V1A ATP6V1B2 ATXN2 ATXN2L AURKA BABAM2 BAG6 BCAP31 BCAR3 BCAS2 BCCIP BICD2 BRCC3 BUB3 C3 CACYBP CAD CALR CAMK2D CAMK2G CANX CAP1 CAPG CAPN1 CAPN2 CAPNS1 CAPRIN1 CAPZA1 CAPZA2 CAPZB CARS1 CBX3 CCAR2 CCDC22 CCDC6 CCNB1 CD2AP CD2BP2 CD36 CD47 CD63 CD9 CDC16 CDC37 CDC42 CDC73 CDK1 CDSN CEMIP2 CHID1 CKAP4 CKAP5 CLIC1 CLIC4 CLIP1 CLNS1A CLTB CLTC CNOT2 CNOT3 COG5 COL12A1 COPA COPB1 COPB2 COPE COPG1 COPS2 COPS3 COPS4 COPS5 COPS6 COPS7A COPS7B CORO1B CORO1C CPNE1 CPNE3 CRISPLD2 CSE1L CSNK1A1 CSNK2A1 CSNK2A2 CTNNA1 CTNNB1 CTNNBL1 CTNND1 CTPS1 CTTN CTTNBP2NL CUL1 CUL2 CUL3 CUL4B CYB5R1 CYFIP1 DARS1 DCTN1 DCTN2 DCTN4 DDOST DDX1 DDX17 DDX3X DDX42 DDX5 DECR1 DERA DHX29 DHX30 DHX9 DIAPH1 DNAJA1 DNAJA2 DNM1 DPYSL2 DRG1 DSC3 DSP DTX3L DYNC1H1 DYNC1LI1 ECH1 ECM1 ECPAS EDC4 EEA1 EEF1A1 EEF1B2 EEF1D EEF1G EEF2 EFTUD2 EGFR EHD1 EIF2A EIF2AK2 EIF2B1 EIF2B2 EIF2B3 EIF2B4 EIF2S1 EIF2S2 EIF2S3 EIF3A EIF3B EIF3D EIF3E EIF3F EIF3G EIF3H EIF3I EIF3J EIF3L EIF3M EIF4A1 EIF4A2 EIF4A3 EIF4B EIF4E EIF4G1 EIF4G2 EIF5 ELAVL1 ELP1 ELP3 EPCAM EPPK1 EPS15 ERC1 ERP44 EVPL EXOC1 EXOC3 EXOC4 EXOC7 EXOSC2 EXOSC3 EXOSC4 EXOSC6 EZR F11R FAF1 FAM3C FARSA FASN FBLN1 FHL2 FKBP4 FLII FLNA FLNB FLOT1 FMR1 FN1 FNBP1L FXR1 FXR2 FYB1 G3BP1 G3BP2 GALNT2 GAPVD1 GARS1 GDI2 GEMIN4 GEMIN5 GET4 GFPT1 GLG1 GLUL GMPS GNA11 GNAI1 GNAI2 GNAI3 GNAQ GNAS GNB1 GNB2 GNS GOLGA3 GOLGA4 GOPC GOT2 GPC1 GPHN GPI GPS1 GRWD1 GSN GSPT1 GSTO1 GTF2F2 HDAC1 HDLBP HIP1R HK1 HK2 HLA-A HLA-B HLA-C HM13 HMGA1 HMGB1 HMGB2 HNRNPA2B1 HNRNPC HNRNPD HNRNPDL HNRNPF HNRNPH1 HNRNPU HOOK1 HOOK3 HSD17B4 HSP90AA1 HSP90AB1 HSP90B1 HSPA1B HSPA5 HSPA8 HSPD1 HSPH1 HYOU1 IARS1 IDE IDH2 IGF2BP3 IGSF8 IK IMPDH1 IMPDH2 IPO7 IQGAP1 IQGAP2 ITGA3 ITGA6 ITGAV ITGB1 ITGB3 ITGB4 ITGB6 KARS1 KCTD10 KCTD12 KHDRBS1 KIF13B KIF23 KIF2A KIF2C KIF4A KIF5B KLC2 KPNA1 KPNA2 KPNA3 KPNA4 KPNB1 KRT18 KRT19 KTN1 LAMA4 LAMB1 LAMB3 LAMC1 LAMC2 LARP1 LARS1 LCK LCN1 LDHA LDHB LGALS7 LGALS8 LIMA1 LMAN1 LMAN2 LMNA LMNB1 LMNB2 LORICRIN LRPPRC LRRFIP1 M6PR MAGEA1 MAL2 MAP4 MAPRE1 MARS1 MCM3 MCM5 MCM7 METAP2 MRE11 MVP MYH14 MYH9 MYL6 MYO1B MYO1C MYO1E MYO1F MYO6 MYOF MYPN NAA10 NAA15 NARS1 NCAPG NCAPH NCBP1 NCEH1 NCKAP1 NEK9 NIBAN2 NID1 NMT1 NPEPPS NPM1 NQO1 NRDC NSFL1C NT5E NTN4 NUDC NUDT21 NUP155 NUP88 NUP93 NXF1 OAS3 OGT OSBP OSBPL9 P4HB PA2G4 PABPC1 PABPC4 PACSIN2 PACSIN3 PADI2 PAFAH1B1 PAICS PAPPA PARN PARP4 PAWR PCNA PCYT1A PDAP1 PDCD10 PDCD6IP PDIA3 PDIA4 PDIA6 PDS5A PFKL PFKP PGAM1 PGD PGK1 PHB1 PHB2 PHGDH PIK3R1 PKM PKP1 PKP3 PLCB3 PLEC PLOD3 PLS3 PLXNB2 POLR3C POR PPL PPP1CA PPP1CB PPP1CC PPP2R1A PPP4C PPP4R2 PPP4R3A PPP6C PRDX4 PRDX6 PRKAR2A PRKDC PRMT1 PRMT5 PRPF19 PRPF3 PSMA1 PSMA2 PSMA3 PSMA4 PSMA5 PSMA6 PSMA7 PSMB10 PSMB3 PSMB4 PSMB5 PSMB7 PSMB9 PSMC1 PSMC3 PSMC4 PSMC5 PSMC6 PSMD1 PSMD11 PSMD12 PSMD13 PSMD14 PSMD2 PSMD3 PSMD5 PSMD6 PSMD7 PSMD8 PSME3 PSMG1 PSMG2 PTGES3 PTMA PTPN2 PTPRF PTPRK PYCR3 PYGL QARS1 RAB10 RAB1A RAB1B RAB3GAP2 RACK1 RAD21 RANBP1 RANBP10 RANBP2 RANBP9 RANGAP1 RAP1B RARS1 RBBP4 RBBP7 RBMX RELA RMND5B RNF40 RNH1 RO60 ROCK2 RPLP0 RPN1 RPS6KA4 RRM1 RTCB RTN3 RTN4 RTRAF RUVBL1 RUVBL2 SAMD9 SARS1 SCARB1 SCARB2 SEC13 SEC23A SEC23B SEC24B SEC24C SEC31A SEPTIN10 SEPTIN2 SEPTIN7 SEPTIN8 SEPTIN9 SERBP1 SERPINE1 SERPINH1 SET SFN SFPQ SKAP2 SKIC3 SLC16A1 SLC16A3 SLC1A5 SLC25A3 SLC25A5 SLC2A1 SLC2A3 SLC3A2 SLC4A1AP SLC7A5 SLK SMC1A SMC2 SMC3 SMC4 SND1 SNRPB SNRPD2 SNRPF SNTB2 SNX1 SNX2 SNX9 SPAG9 SPATS2L SPOCK1 SPRR1B SPTAN1 SPTBN1 SPTBN2 SQSTM1 SRP19 SRP68 SRPRB SRSF8 ST13 ST14 STAU1 STIP1 STK24 STK26 STK4 STX4 STXBP3 SUGT1 SUMO1 SYPL1 TALDO1 TAOK3 TARS1 TAX1BP1 TERF2IP TFG TGM2 THBS1 TINAGL1 TKT TLE1 TMBIM1 TNPO1 TOMM34 TP53 TPM4 TPP2 TPR TPX2 TRIM16 TRIM25 TRIP10 TSG101 TUBA1A TUBA4A TUBB TUBB4B TUBG1 TUBGCP2 TXLNA TXN TXNDC9 TXNRD1 UBA1 UBA52 UBE2R2 UFD1 UNC45A UPF1 USO1 USP10 USP14 USP15 USP7 USP9X VAC14 VAPA VARS1 VASP VCP VDAC1 VPS11 VPS16 VPS26A VPS26B VPS33A VPS4A WAPL WDR1 WDR11 WDR26 WDR77 XPO1 XRCC6 YBX1 YBX3 YTHDF2 YTHDF3 YWHAB YWHAE YWHAG YWHAQ YWHAZ ZC3H15 ZC3HAV1 ZNF185 ZNF207 ZNF622
